Paper: PMC8222723
Source: Rummagene, which extracts columns of genes from supplementary tables. Genes are given as human symbols even where the study used another organism, and not in the table's order.

Column: Table_1.docx-1-Gene_symbol
Caption: between STA and AR using the GeneMeta R package in four data sets ( **Supplemental Table 1**)  Click here for additional data file
Genes (10): C1QB, PSMB9, LCK, CALHM6, VWF, IDO1, PTPRC, CXCL10, CXCL9, ISG20

Column: Table_1.docx-4-Gene_name; Table_1.docx-5-Type_of_mRNA
Caption: between STA and AR using the GeneMeta R package in four data sets ( **Supplemental Table 1**)  Click here for additional data file
Genes (11): ISG20, TNFRSF4, LCK, PTPRC, IDO1, HAVCR2, PSMB9, CXCL10, CXCL9, C1QB, CALHM6

Column: Table_1.docx-6-Gene_name
Caption: between STA and AR using the GeneMeta R package in four data sets ( **Supplemental Table 1**)  Click here for additional data file
Genes (5): CXCL9, HAVCR2, PSMB9, C1QB, CXCL10
